Gene lists read by software from the paper's tables and supplementary files (Rummagene). Names were converted to human gene symbols, whatever the organism studied; row order is not kept.

Genes (212): ABCC3, ABCG2, ADCY1, AGR3, AKR1C1, AKR1C2, AKR1C3, ANXA9, ARID4B, ATF4, B4GALNT1, BAMBI, BASP1, BCL11A, BCL11B, BCL2, BMP4, BMP5, BMP7, BNIPL, BYSL, BZW2, CALML5, CALR, CAPS, CBFB, CD44, CD55, CDC14B, CEACAM6, CEBPA, CEBPB, CEBPG, CITED4, CLIC3, CORO2A, CREB3L2, CTSZ, CYP1A1, DEK, DLX2, DMRT1, DR1, DVL3, E2F1, E2F3, E2F8, EED, EEIG1, ELF4, ELF5, ELOVL5, EN1, ETV6, ETV7, EVL, EZH2, FAT1, FGFR3, FHL2, FN1, FOXC1, FOXG1, FOXK2, FOXM1, FTO, GADD45B, GALNT4, GALNT6, GATA6, GATAD2A, GDPD5, GEM, GP1BB, GSN, GSTM3, GTF2H4, GTF3C2, HDAC2, HIF1A, HIVEP1, HMGA1, HMGB2, HMGB3, HS3ST3A1, HSF1, HSPA2, HTATIP2, ID1, ID4, IGFBP3, IGSF1, IL4R, ILF2, ILF3, IRF1, IRX3, KCNN4, KDM1A, KLF11, KLF5, KLK6, KRT13, LACTB, LMCD1, LMO4, LRCH4, LRRFIP2, LURAP1L, MAFB, MAFG, MAP3K8, MAST4, MB21D2, MDFI, MED8, MLXIP, MSL3, MYBBP1A, MYBL1, MYBL2, MYC, MYO5A, NBL1, NFE2L2, NFE2L3, NFIB, NFIL3, NFKBIE, NMI, NOCT, NPIPA1, NSD2, OSGIN1, OXTR, PAX6, PCP4, PDCD4, PDPK1, PLAGL2, PMP22, PNKD, PNRC1, POLR1E, PTGFRN, RAPGEFL1, RASAL1, RASD1, RBL1, RBM4B, REC8, RELB, RLN2, RRS1, RUNX3, S100P, SAP30, SCUBE2, SFXN1, SFXN2, SGCG, SGK1, SIX3, SLC2A6, SLC35C1, SLC7A5, SLX1B, SMARCA4, SOX10, SOX11, SOX4, SOX9, SPIB, SRF, SSRP1, ST6GALNAC2, STAT1, SULT1A1, SUPT5H, SYBU, SYTL4, TAF2, TBPL1, TBX19, TCF20, TCF7L1, TEAD4, TFAP2C, TFCP2L1, TFDP1, TFDP2, TFF3, TFPI, TGIF2, THBD, TLCD3B, TLE1, TRIP13, TRPV4, TXNIP, UGDH, VGLL1, VGLL4, VPS37D, WDHD1, WIPF1, WWTR1, YBX1, YEATS2, ZBTB5, ZIC1, ZNF296
Column: 12967_2020_2497_MOESM2_ESM.xlsx-Sheet1-BCSC-related_mRNAs
Caption: Additional file 2. The list of 213 BCSC-related mRNAs

Paper: PMC7461324
